Paper: PMC7723990
Gene lists read by software from the paper's tables and supplementary files (Rummagene). Names were converted to human gene symbols, whatever the organism studied; row order is not kept.

Column: 41746_2020_Article_365.nxml--Unnamed_0
Caption: Table **1**  Mean AUC and standard deviation of the individual FOV-specific CNNs computed over the 5 hold-out sets (first 7 rows) and corresponding pooled mean and standard deviation (last row)F1F2F3F4F5F6F7Mean 7-FOV
Genes (5): ATP5PF, F2, F3, F5, F7
